Paper: PMC8373964
Gene lists read by software from the paper's tables and supplementary files (Rummagene). Names were converted to human gene symbols, whatever the organism studied; row order is not kept.

Column: 41467_2021_25328_MOESM9_ESM.xlsx-Figure_6d-Figure_6d_Extracellularly_secreted_proteins_highly_log2_fold_change_1_expressed_in_iPSC-tenocytes_compared_to_iPSC-derived_sclerotome
Genes (24): FBLN5, IGFBPL1, APOA1, POSTN, APOC3, FBN1, IGFBP2, COL12A1, HTRA1, BGN, SPARC, COL4A2, THBS1, APOE, CPE, COL2A1, TF, MATN4, FSTL1, COL5A1, LTBP4, FBLN2, LOX, IGFBP3
